Paper: PMC7373249
Gene lists read by software from the paper's tables and supplementary files (Rummagene). Names were converted to human gene symbols, whatever the organism studied; row order is not kept.

Column: ns-04-ns20200004.nxml--Gene
Caption: GAPDHβ-ACTINCTIP2GSH2DLX2NKX2.1PAX6
Genes (6): BCL11B DLX2 GAPDH GSX2 NKX2-1 PAX6
